Source: Rummagene, which extracts columns of genes from supplementary tables. Genes are given as human symbols even where the study used another organism, and not in the table's order.

Genes (5): OPCML, PPIL1, RGS6, NHLH2, FUT5
Column: v1.xml-Table_2-NEAREST_GENE

Paper: PMC5671896
